Paper: PMC4301800
Gene lists read by software from the paper's tables and supplementary files (Rummagene). Names were converted to human gene symbols, whatever the organism studied; row order is not kept.

Column: 13059_2014_569_MOESM6_ESM.xls-Sheet1-GeneName
Genes (5): CCN2 CETP CMIP IFFO1 KCNQ1

Column: 13059_2014_569_MOESM3_ESM.xlsx-Sheet1-Annotated_loci_overlapped_by_DMR
Genes (121): ADA2 ANKMY1 ARHGAP15 ARHGEF10 B4GALNT3 B4GALT2 BOK C1QTNF7 CALD1 CAPZB CCM2 CDH11 CHLSN CMYA5 COL11A2 CSF3 CTSZ CYGB CYTH1 DDAH2 DGKD DHX16 DIP2C DNM3 DOCK9 EFNB2 ELOVL7 ERGIC1 ESRRA FAM107A FAM20C FCER1G FERMT3 FEZ1 FLOT1 FOXP2 FRMD4A FXYD6 GATA2 GCSAML GJC2 GPANK1 GRM4 HLA-DPB1 HOXA3 HOXC4 HOXD3 HPGDS IL17REL IL32 IQCE IRF5 ITGBL1 ITIH1 ITIH5 JARID2 KIAA0513 KLHL31 LGMN LIMCH1 LNX1 LRRC32 LRRN4CL LSP1 MAFK MAP1LC3B2 MBP MEOX1 METTL22 MOV10L1 MPO MS4A3 MSX1 MXRA7 MYLK2 NCOR2 NHSL1 NINJ2 NLRP3 NNMT NOSTRIN P2RX1 PAQR6 PDLIM2 PHACTR1 PITPNM3 PLXNA1 POU2AF2 PRDM16 PRKAG2 PRKCZ PROX1 PRSS8 PTPN6 PTPRE RARG RNF44 RPTOR SDC4 SIGIRR SKAP1 SLC22A8 SLC44A2 SMAD3 SMURF1 SOD3 SPOCD1 ST7 TAGLN TCN1 TH TNXB TOP1MT TRIM2 TRPM1 UACA VGLL4 VPS13D VWA7 WDFY4 WFIKKN2

Column: 13059_2014_569_MOESM4_ESM.xlsx-Benton_TableS3-UCSC_RefGene_Name
Genes (38): ACER2 ADAM19 ADAMTS2 ADARB2 ADPRHL1 ARHGEF10 ASPA BAIAP2L2 CAMK1D CELSR1 CHCT1 CKM DENND1C FOXP2 FXYD3 GFI1 HDAC10 HDAC4 IHO1 IQCE KIRREL3 LEMD2 LSP1 MAD1L1 MLPH MTSS1 MYOM2 MYT1L NTM PLEKHB1 PMEL SBNO2 SERPINH1 SLC37A3 STX16 SYCP2L TNXB VAC14

Column: 13059_2014_569_MOESM2_ESM.xls-Sheet1-UCSC_RefGene_Name
Genes (1018): AADACL4 ABCA7 ABI3BP ABLIM3 ABTB2 ACER2 ACKR3 ACSBG1 ACSF3 ACSL1 ACTL9 ACVRL1 ADAM19 ADAMTS2 ADAMTS3 ADAMTS5 ADAMTSL1 ADARB2 ADCK2 ADCY9 ADGRA1 ADGRB1 ADGRD1 ADISSP ADNP2 ADORA2A ADPRHL1 ADRA1B AGAP3 AHDC1 AHNAK AHRR AIMP2 AKAP1 AKAP8 AKT2 ALDH1A3 ALOX5 ALOX5AP ANKH ANKK1 ANKRD11 ANKRD39 ANKRD52 ANO10 ANO2 ANO7 ANO9 AOC3 AOPEP AP5Z1 APBA1 APOA4 APOBEC3D APOLD1 AQP6 ARAP3 ARF4 ARHGAP10 ARHGAP12 ARHGAP22 ARHGAP23 ARHGAP31 ARHGAP40 ARHGAP44 ARHGDIA ARHGEF10 ARHGEF10L ARHGEF16 ARHGEF17 ARL10 ARL15 ASAP1 ASB1 ASPA ASPNAT ASPSCR1 ATAD3C ATG16L2 ATOSA ATP10A ATP13A1 ATP2C2 ATP6V0A2 AVIL B3GNT3 B4GALNT3 B4GALNT4 BAHCC1 BAIAP2L1 BAIAP2L2 BCL9L BEGAIN BGN BIK BIN2 BMP8A BNC2 BOC BOK BOLA1 BPI BRAT1 BRD4 BTBD19 BTBD3 C11orf16 C14orf180 C1orf174 C1orf54 C1orf56 C22orf42 C4BPA C8orf34 CA3 CA5A CABCOCO1 CACNA1B CAD CALCOCO2 CALHM1 CAMKMT CAMTA1 CARD11 CARMIL2 CASP4 CATIP CATSPER1 CAVIN3 CBFA2T2 CBFA2T3 CBX6 CCDC17 CCDC89 CCL24 CCL26 CCN1 CCN2 CD160 CD207 CD22 CD248 CD6 CDC20 CDC42BPB CDH5 CDH9 CDHR4 CDK14 CDK3 CDK5R1 CDR2 CDYL2 CEACAM16 CELSR1 CEMIP CEP72 CETP CFAP100 CFAP20DC CFAP221 CFAP410 CFAP45 CFAP73 CHCHD6 CHCT1 CHD5 CHRNA4 CHRNE CHST11 CHST3 CHTOP CIMAP1D CIT CKM CLCN6 CLDN6 CLDN9 CLIC3 CLMB CMAS CMIP CNTN4 CNTNAP2 COG7 COL1A1 COL1A2 COL23A1 COL26A1 COL27A1 COL4A1 COL5A1 COL9A2 COLGALT1 COPRS COPS5 CORO2B COX7A1 CPLX2 CPQ CRACDL CRAMP1 CREB3L1 CRIM1 CRMP1 CRNN CRTC2 CRYBA4 CRYGN CSF1R CSRNP1 CSRNP2 CSRP2 CTHRC1 CTR9 CTSC CUX2 CX3CL1 CXCL17 CYGB CYP27C1 CYP2S1 CYP2W1 CYP4F22 CYSTM1 CYTH3 DAAM2 DAO DAPK1 DCLK1 DDR1 DECR2 DEF6 DEFA5 DEFB124 DEGS2 DENND1A DENND1C DENND2B DHRS7B DIP2C DIPK1B DIS3L2 DLC1 DNAH11 DNAH17 DNAH2 DNLZ DNMBP DNPEP DOC2A DOCK1 DOCK2 DOK2 DPF3 DPM2 DPYSL2 DPYSL3 DRD4 DUS1L DUSP1 DUSP5 DVL3 DYNLT4 EBF1 EBF3 EBF4 EDEM1 EDN2 EEF2 EEFSEC EFNB2 EGFLAM EGLN3 EHD2 EIPR1 ELFN1 EMP2 ENDOD1 ENPEP ENPP6 EPHA2 EPHB3 EPPK1 EPS15L1 EPX ERC2 ERF ERGIC1 ERP27 ESPN ESRRA ESYT2 ETS1 ETV6 ETV7 EXD3 EXOC3L4 EXOC6 EXT1 EYA3 FAAP20 FAM107B FAM13A FAM163A FAM168A FAM174B FAM184B FAM194C FAM20C FAM241A FAM53B FAP FARP1 FBN1 FBN3 FBRSL1 FBXL14 FBXL22 FBXO2 FCRLA FHDC1 FHOD3 FILIP1 FLT1 FMN1 FMO1 FMO2 FNDC7 FOXJ1 FOXN1 FREY1 FRMD4A FRY FTO FUCA2 FYB2 FZD4 GAK GALNT15 GALNT2 GAPDHS GAS7 GATA4 GATA5 GCNT4 GCSAML GDF6 GHR GIMAP7 GJC2 GLI3 GLIS2 GLP1R GLP2R GLYR1 GMDS GMEB2 GNA12 GNG12 GNG13 GNG7 GNL1 GOLGA3 GOLT1A GOT2 GPANK1 GPC6 GPD1L GPR132 GPR153 GPR37L1 GPR4 GPR65 GPSM1 GRAP GRAPL GRIK3 GRK2 GRK5 GRM4 GTF2E2 GUCY2D GULP1 H3C6 H4C16 HACD3 HACL2 HAPLN1 HCN2 HCRT HDAC4 HECTD4 HECW1 HEYL HGFAC HIP1R HIVEP2 HK3 HLA-DMA HLA-DOB HLA-DPB1 HLA-DRB1 HLCS HLF HMCN1 HOXA4 HOXB1 HOXB3 HOXD3 HOXD4 HPF1 HPX HRCT1 HS3ST1 HS3ST3B1 HSPB2 HSPBAP1 HSPG2 HTR3B HTR3E HTRA1 HTRA3 IBTK ICMT ID3 IFITM1 IFITM5 IFNL3 IFT140 IGDCC3 IGF2R IGFBP7 IKZF1 IL17D IL17RA IL17REL IL1R2 INHBC INMT INPP5A IPO5 IQSEC1 IRF2BPL IRS1 ISG15 ISG20 ISLR ITGA1 ITGA2B ITGA9 ITGAD ITGAE ITGBL1 ITPKB ITPKC JADE2 JAK3 JAM3 JARID2 JMJD8 JPH3 KATNIP KCNA6 KCNE1 KCNE4 KCNK18 KCNK5 KCNQ1 KCNT1 KCTD5 KDM4B KIAA0513 KIAA1614 KIF13B KIF1A KIF21B KIF26B KIF7 KIRREL1 KLB KLF11 KLF13 KLF3 KLHDC7B KLHDC8A KLHDC8B KLHL26 KLHL29 KLHL31 KLHL33 KLHL41 KLHL6 KMO KNDC1 KRT86 KRTAP13-3 KSR1 LCN10 LCN9 LDLRAD1 LEFTY2 LGALS7B LGI4 LHFPL2 LILRA4 LINGO3 LIPC LLGL1 LMF1 LMNTD1 LMO2 LMO7 LMOD3 LMTK1 LMTK2 LNX1 LONP1 LOXHD1 LOXL2 LPCAT2 LRFN2 LRP11 LRP5 LRRC28 LRRC59 LRRC73 LRRN4CL LSM12 LSM4 LTBP2 LY6D LY6G5C MACF1 MACROD1 MAFK MAML3 MAP1B MAP1LC3B MAP2K1 MAP3K11 MAP3K20 MARCKS MATN1 MC4R MECOM MED26 MEDAG MEGF11 MEGF6 METTL16 METTL27 MEX3A MFSD6L MICAL2 MICB MINDY4 MKLN1 MLNR MMEL1 MMP27 MMP9 MMRN2 MPL MPP4 MRAP2 MRGPRE MRPL48 MSX1 MT2A MTA1 MTA3 MTCL2 MTSS1 MUC5B MXD4 MXRA8 MYH6 MYO1F MYO1H MYO5C MYO7B MYOM2 MYOM3 MYT1L NAALADL1 NACC2 NAT14 NAV2 NAV3 NAXE NBEA NCAN NCCRP1 NCKAP1L NDST1 NEBL NEDD9 NFE2L1 NFIB NFIX NHEJ1 NHLRC4 NHSL1 NINJ2 NLK NLRC3 NNMT NOC2L NOCT NOD1 NOTCH4 NPHP4 NRIP3 NT5DC1 NTHL1 NTM NTN1 NUAK1 NUDT18 NUTF2 NXPE2 OBSCN ODF4 OLFML3 OLR1 OR2H2 OR51G2 OR52H1 OR6S1 ORC2 OSBPL10 OSR1 OTOP3 P2RX1 P2RX4 PADI1 PANK3 PAPLN PAQR5 PARD3 PARP8 PARVA PBX1 PBXIP1 PCDH12 PDE7B PDGFRB PDPR PDZD2 PDZRN3 PEAK1 PEAR1 PEBP4 PFN3 PGA4 PHLDA3 PHLDB3 PIGM PIH1D1 PINX1 PIP4K2A PIP5K1C PIRT PKD2L1 PLA2G3 PLA2G5 PLCB2 PLCD3 PLCD4 PLCH1 PLCH2 PLCL1 PLD4 PLD5 PLEKHA6 PLEKHA7 PLEKHG2 PLEKHG4B PLEKHH2 PLK3 PLXNA1 PLXND1 PMEL PNOC PNPO POLA2 POMGNT2 POP7 POU2AF2 POU5F1 POU6F1 PPARGC1B PPM1F PPM1H PPP1R12C PPP1R1C PPP1R9B PPP2R1B PPP4R2 PRICKLE2 PRKAG2 PRKCA PRKCE PRKCZ PROX1 PRR5L PRRC2A PRSS16 PRSS27 PRSS8 PSD3 PSORS1C1 PSPN PSTPIP1 PTCRA PTGES PTK6 PTMS PTPN11 PTPN21 PTPN23 PTPN6 PTPRG PUS7 PXDNL PYROXD2 QTGAL RAB17 RAB40B RAB43 RAI1 RAMP1 RAN RASA3 RASAL1 RBFA RBFOX3 RBM47 RBP4 RBPMS2 RETREG1 REXO1 RFX8 RGS10 RGS14 RGS16 RHBDL1 RHPN1 RILP RILPL1 RIMS3 RIMS4 RNF112 RNF14 RNF40 RNF44 ROM1 RORA RPL18 RPRM RRM2 RTL1 RTN4RL1 RUVBL1 S100A8 S100A9 SACK1E SAMD4B SASH1 SBF1 SBNO2 SCHIP1 SCIMP SCN2B SCOC SCUBE1 SEC61A1 SELENBP1 SELENOO SELENOW SELPLG SEMA3G SEMA4G SERGEF SERP2 SERPINA11 SERPINB1 SERPINB6 SERPINF1 SERPINH1 SFN SGCB SGIP1 SH3BP4 SH3PXD2A SH3RF3 SHANK2 SHC4 SHD SHISA6 SIGLEC15 SIX2 SIX5 SKI SLC10A6 SLC11A2 SLC19A1 SLC20A2 SLC22A8 SLC26A4 SLC34A1 SLC38A7 SLC44A4 SLC51A SLC5A5 SLC6A18 SLC6A3 SLC7A11 SLC9A1 SLC9A3 SLC9A8 SLC9D1 SLIT3 SLURP1 SLX9 SMAD7 SMIM11 SMIM24 SMPD3 SMYD5 SNAI2 SNCAIP SND1 SNTB2 SNX8 SOBP SOD3 SORCS2 SOST SP2 SPEG SPG7 SPOCD1 SPSB4 SPTBN1 SRL SRRM2 SRRM3 SSTR3 SSU72 ST8SIA6 STAB1 STEAP1 STIM1 STK10 STK32C STOX2 SUCLG2 SUPT3H SUSD2 SVIL SYCP2L SYNE4 SYNGAP1 SYNPO SYTL1 TADA3 TAF4 TAMALIN TANGO2 TBC1D10B TBC1D9 TBCD TBL1XR1 TBX10 TCAP TCERG1L TCF7L1 TEAD1 TELO2 TESK1 TFAP4 TFCP2L1 TFPI2 TGFBR3 THBS1 THOP1 TIAM2 TIGD3 TIGD5 TK2 TLNRD1 TMCO4 TMEM115 TMEM119 TMEM120A TMEM120B TMEM181 TMEM184C TMEM190 TMEM263 TMEM266 TMEM88 TMEM92 TMPRSS6 TNFRSF8 TNK1 TNNI3 TNS1 TNS3 TNXB TOGARAM2 TONSL TOP1MT TOR4A TP53I13 TRAF3IP3 TRAP1 TRDN TREML1 TRIM11 TRIM16 TRIM2 TRIM26 TRIM62 TRIM63 TRIO TRIP10 TRIT1 TRMT9B TRPM1 TRPM2 TRPM5 TRPM8 TRPV3 TSHZ1 TSNARE1 TSPEAR TSSC4 TTBK1 TTC22 TTC24 TTC38 TTYH2 TUB TUBB TUSC2 TWSG1 TXLNA UBE2E3 UBE2Z UCN UQCC4 UTP25 UXS1 VAC14 VARS1 VDAC1 VENTX VGLL4 VIPR2 VRTN VSTM5 VTCN1 VTI1A VTI1B VWA3B VWA7 VWA8 VWF WAS WDFY1 WDFY4 WDR88 WDR97 WFDC5 WFIKKN2 WIZ WNT11 WNT3 WNT7B XKR6 XXYLT1 XYLT2 ZBTB25 ZBTB46 ZC3H6 ZCCHC14 ZCCHC24 ZDHHC1 ZDHHC19 ZFP14 ZFPM1 ZFR2 ZHX2 ZNF106 ZNF141 ZNF267 ZNF280A ZNF282 ZNF337 ZNF34 ZNF354C ZNF423 ZNF485 ZNF536 ZNF581 ZNF608 ZNF609 ZNF710 ZNF718 ZNF738 ZNF766 ZNF783 ZNF787 ZNF791 ZNF875
